Paper: PMC8850412
Gene lists read by software from the paper's tables and supplementary files (Rummagene). Names were converted to human gene symbols, whatever the organism studied; row order is not kept.

Column: Table_2.DOCX-0-Gene_name
Caption: Click here for additional data file
Genes (8): CCN2, CDH1, F3, KDM3A, NR4A1, SEMA7A, TNC, VIM

Column: Table_1.XLS-ctrl-normal-vs-ctrl-AGEs-GeneID; Table_1.XLS-ctrl-normal-vs-ctrl-AGEs-Symbol
Caption: Click here for additional data file
Genes (48): AK4, ANGPTL4, ANKZF1, ARHGAP22, ARRDC3, BHLHE40, BNIP3, BNIP3L, C1QL1, CCND1, CD44, CDCP1, CXCL8, DHRS3, DUSP1, EFHD2, ENO2, ERO1A, ERRFI1, F3, FBXO32, HK2, KCNMA1, LDHA, LOX, LOXL2, MT1F, NDRG1, NOG, P4HA1, P4HA2, PDK1, PFKFB3, PFKFB4, PGK1, PLAUR, PLIN2, PLOD2, PPFIA4, PTGS1, SEC14L6, SEMA7A, SLC2A1, SPAG4, TGFA, TGM2, TMEM158, TPI1

Column: Table_1.XLS-Ctrl_AGE-vs-shJMJD1A_AGE_DESeq2-GeneID
Caption: Click here for additional data file
Genes (46): ABCA12, ABCB1, ACSS2, BMF, C3, CFH, CLEC4E, CRTAC1, CSF2, CYP24A1, EPPK1, FOSB, GOLGA7B, HMGA1, IL6, ITGB4, JCAD, LAMC2, LCN2, LIPA, LRP4, LSR, MAL, NOG, NYAP2, OLFML2A, PDLIM1, PDZK1, POGLUT2, PRODH, PRSS23, RGS5, SAA1, SEMA3B, SLC26A2, SLC37A2, SLC44A3, SLCO2A1, SVIL, TAGLN, TFPI2, THBS1, TNIK, TPCN1, WFDC2, ZC3H12A

Column: Table_1.XLS-Ctrl_AGE-vs-shJMJD1A_AGE_DESeq2-Symbol
Caption: Click here for additional data file
Genes (45): ABCA12, ABCB1, ACSS2, BMF, C3, CFH, CLEC4E, CRTAC1, CSF2, CYP24A1, EPPK1, FOSB, GOLGA7B, HMGA1, IL6, ITGB4, JCAD, LAMC2, LCN2, LIPA, LRP4, LSR, MAL, NOG, NYAP2, OLFML2A, PDLIM1, PDZK1, POGLUT2, PRSS23, RGS5, SAA1, SEMA3B, SLC26A2, SLC37A2, SLC44A3, SLCO2A1, SVIL, TAGLN, TFPI2, THBS1, TNIK, TPCN1, WFDC2, ZC3H12A
